Paper: PMC6693893
Gene lists read by software from the paper's tables and supplementary files (Rummagene). Names were converted to human gene symbols, whatever the organism studied; row order is not kept.

Column: elife-42720-supp1.xlsx-ST6_Colocalization_80_GWAS_5e-5-Unnamed_4
Caption: inflation in the QQ-plots of these GWAS (Figure 2). Subject characteristics are shown in **Supplementary file 1**  This file contains Tables 1-11
Genes (19): ASTN2, CEP170, CHRNA5, DBR1, DCAF12, FAM177A1, GINM1, HEXB, LILRA3, PPP2R3C, RBL2, RGCC, RIN3, SDCBP, SNTB2, TGFB2, VPS35L, WSCD1, XRN2

Column: elife-42720-supp1.xlsx-ST8_SherlockResults-Unnamed_1
Caption: inflation in the QQ-plots of these GWAS (Figure 2). Subject characteristics are shown in **Supplementary file 1**  This file contains Tables 1-11
Genes (7): CHRNA5, DBR1, LILRA3, MMP1, MPP2, PSMA4, TGFB2
